Source: Rummagene, which extracts columns of genes from supplementary tables. Genes are given as human symbols even where the study used another organism, and not in the table's order.

Genes (2208): A3GALT2, AACS, AARS1, AASDH, ABAT, ABCA4, ABCB11, ABCB4, ABCC8, ABCD1, ABCD3, ABCG1, ABHD10, ABHD3, ABI2, ABL1, ACACA, ACACB, ACAT1, ACD, ACE, ACIN1, ACKR2, ACLY, ACOD1, ACOT12, ACOT4, ACOX1, ACP4, ACSL1, ACTG1, ACVR1C, ACVR2A, ACVRL1, ADA2, ADAM10, ADAM15, ADAM17, ADAR, ADCY1, ADCY2, ADCY3, ADCY4, ADCY7, ADCY8, ADCY9, ADCYAP1, ADCYAP1R1, ADD1, ADD2, ADD3, ADGRF5, ADGRG1, ADGRG6, ADH4, ADIRF, ADM, ADORA1, ADORA2A, ADORA2B, ADORA3, ADRA1A, ADRA1B, ADRA1D, ADRA2A, ADRA2B, ADRB2, AEN, AFDN, AFG3L2, AFMID, AGAP2, AGER, AGPAT3, AGPAT5, AGT, AGTR2, AHCYL1, AHI1, AICDA, AIF1, AIPL1, AIRE, AJAP1, AKAP10, AKAP12, AKAP13, AKAP9, AKIRIN1, AKR1C1, AKR1C2, AKR1C3, AKR1C4, AKT1, AKT1S1, AKT2, ALAD, ALCAM, ALDH1A1, ALDH1L2, ALDH2, ALDH3A2, ALDH3B1, ALDH8A1, ALOX12, ALOX15, ALS2, AMER1, AMN, ANAPC10, ANAPC15, ANGPT1, ANK3, ANKRD28, ANKRD6, ANO6, ANP32B, ANXA1, ANXA2, ANXA4, ANXA5, ANXA6, ANXA7, AP1AR, AP1G1, AP2B1, AP3D1, APAF1, APC, APLN, APOA1, APOA2, APOB, APOBEC3C, APOBEC3F, APOBEC3G, APOBR, APOC2, APOC3, APOD, APOE, APPL2, AQP1, AQP2, AQP5, AR, ARC, ARF1, ARF3, ARFGAP3, ARFGEF1, ARG1, ARHGAP42, ARHGEF5, ARID5B, ARIH2, ARL1, ARL6IP1, ARL6IP5, ARNT, ARPC1A, ARPC2, ARPC5L, ARRB1, ARRB2, ARRDC3, ARX, ASAH2B, ASB11, ASCC2, ASCL1, ASF1A, ASGR1, ASH1L, ASIC2, ASZ1, ATAD5, ATF3, ATF5, ATG14, ATG4B, ATG7, ATG9B, ATM, ATP11C, ATP1A1, ATP1A2, ATP1A3, ATP1B1, ATP2A1, ATP2B4, ATP4B, ATP5F1B, ATP5MC2, ATP5MC3, ATP5PB, ATP5PD, ATP6V0D2, ATP6V0E1, ATP6V1A, ATP6V1E2, ATP6V1G2, ATP6V1G3, ATP8A1, ATRX, AURKB, AVIL, AVP, AWAT2, AZU1, B2M, B3GNT6, BAAT, BAD, BAG6, BAIAP2L2, BAK1, BAMBI, BARD1, BATF, BATF3, BAX, BCAS3, BCL11B, BCL2, BCL2L1, BCL2L12, BET1, BFSP2, BID, BIN1, BIRC2, BIRC3, BIRC7, BLCAP, BLNK, BLOC1S2, BMF, BMP10, BMP4, BMP5, BMP7, BMPER, BNIP3, BNIP3L, BOLA2, BPIFB1, BPTF, BRAF, BRD4, BRF2, BRIP1, BSG, BTLA, BTN2A2, BUB3, C12orf57, C1QA, C1QTNF1, C1QTNF2, C1QTNF4, C2CD3, C2CD4A, C2CD5, C3, C5, CA2, CAB39, CABIN1, CABP4, CACNA1C, CACNA1D, CACNA1F, CACNA2D1, CACNB4, CACNG3, CACNG4, CACNG5, CACYBP, CALCRL, CALM1, CALM2, CALM3, CALY, CAMK2A, CAP1, CAPRIN2, CARD11, CARD16, CARD8, CARM1, CARMIL1, CASP3, CASP6, CASP9, CASQ2, CASTOR2, CATSPER3, CATSPERD, CAV1, CAV2, CAV3, CBARP, CBFB, CBLC, CBLN1, CC2D2A, CCDC22, CCDC47, CCDC62, CCL11, CCL21, CCL25, CCL26, CCL3L3, CCL4, CCL7, CCN1, CCN2, CCNA2, CCND2, CCNH, CCNO, CCR2, CCR5, CCT3, CCT4, CCT7, CCT8, CD160, CD177, CD1B, CD2, CD200, CD209, CD274, CD300A, CD320, CD34, CD36, CD38, CD3E, CD4, CD44, CD74, CD86, CD9, CD96, CDC20, CDC25B, CDC27, CDC37, CDC42, CDC42EP1, CDC42EP2, CDC42EP3, CDC42EP5, CDC50B, CDC73, CDH15, CDIP1, CDK1, CDK2, CDK2AP2, CDK4, CDK5, CDK5R1, CDK6, CDKN1B, CDKN1C, CDKN2B, CDSN, CDX1, CDX4, CEBPA, CEBPG, CELF2, CEMIP, CEND1, CENPE, CENPF, CENPQ, CENPU, CEP131, CERS2, CERS6, CETP, CFAP157, CFAP20, CFAP410, CFL1, CFL2, CFTR, CGB3, CHAC2, CHCHD10, CHD6, CHEK1, CHEK2, CHGA, CHI3L2, CHKA, CHL1, CHMP2B, CHMP4B, CHMP5, CHP1, CHP2, CHRNA2, CHRNA3, CHRNA5, CHRNA7, CHRNB2, CHRNB4, CHRNE, CHST11, CHTOP, CIB1, CIB2, CIT, CITED1, CKAP2, CKS2, CLASP1, CLASP2, CLC, CLCA1, CLCC1, CLCF1, CLCN2, CLCN6, CLDN1, CLDN3, CLDN4, CLEC14A, CLIC2, CLIC4, CLIP3, CLK3, CLRN1, CLTA, CLTC, CLU, CMKLR1, CMTM3, CNIH2, CNOT1, CNOT10, CNOT4, CNOT6L, CNOT7, CNPY4, CNR1, CNST, CNTD1, CNTN2, CNTN4, CNTNAP4, COA3, COG1, COL11A1, COL16A1, COL20A1, COL3A1, COL4A1, COL4A3, COL5A2, COMP, COMTD1, COPG1, COPS6, CORIN, CORO1A, COX10, COX15, COX6C, COX7B, CPA3, CPEB2, CPN2, CPS1, CPSF1, CPSF4, CPT1A, CPT1B, CPT1C, CRABP2, CRB2, CREB3, CREB3L1, CREBBP, CRHBP, CRHR1, CRK, CRKL, CRLF2, CRMP1, CRP, CRX, CRY1, CRYAA, CRYZL2P-SEC16B, CSF1, CSF1R, CSF2, CSF3, CSHL1, CSN1S1, CSNK1E, CSNK1G3, CSPG4, CSRP1, CST11, CST3, CTBP2, CTDNEP1, CTDP1, CTDSPL2, CTH, CTNNA1, CTNNA3, CTNNB1, CTNS, CTRC, CTSE, CTSH, CTSS, CTSV, CUBN, CUL4A, CUL5, CWC27, CX3CL1, CXCL1, CXCL10, CXCL17, CXCR2, CXCR4, CXCR6, CYBB, CYBRD1, CYFIP1, CYFIP2, CYLD, CYP11B1, CYP11B2, CYP19A1, CYP1A1, CYP1A2, CYP27B1, CYP2C8, CYP2F1, CYP2J2, CYP4F2, DAB1, DAB2, DAB2IP, DACT2, DAG1, DAND5, DAP, DAPK1, DAPK2, DAXX, DAZAP1, DBN1, DBNL, DCDC1, DCHS1, DCP2, DCST1, DCTN2, DCUN1D3, DDAH1, DDIAS, DDIT3, DDX39A, DDX3X, DDX5, DDX6, DEAF1, DECR2, DEFA1, DEFB1, DEFB114, DEFB128, DENND1A, DEPDC5, DERL2, DGUOK, DHCR24, DHRSX, DHX36, DHX9, DISP1, DKK1, DKK3, DKKL1, DLAT, DLC1, DLD, DLG1, DLG3, DLG4, DLL1, DLL4, DMC1, DMRT1, DMRT2, DMRTC2, DMTN, DMXL2, DNAAF1, DNAH14, DNAJA1, DNAJB13, DNAJC3, DNAJC7, DND1, DNM2, DNM3, DNMT3L, DOCK2, DOCK5, DOK7, DPP3, DPPA3, DRC1, DRD1, DRD2, DRD4, DRD5, DSE, DSG1, DSP, DSPP, DSTN, DTNBP1, DTX1, DTX3L, DUSP1, DUSP14, DUSP3, DVL1, DVL2, DYNC1H1, DYNLL1, DYNLL2, DYRK1A, DYRK2, E2F1, E2F4, EBNA1BP2, ECE1, ECM1, ECSCR, ECT2, EDA, EDARADD, EDN1, EDN2, EDN3, EEF1E1, EEF2, EEF2K, EFNA1, EFNA5, EFNB2, EGF, EGFR, EGR1, EGR2, EHD1, EHD3, EHMT2, EIF2B5, EIF2S1, EIF3J, EIF4E, ELANE, ELAVL1, ELF1, ELF3, ELFN1, ELN, EMG1, EMILIN1, EMX2, ENDOD1, ENDOG, ENOX2, ENPP6, ENTR1, EP300, EPB41L5, EPCAM, EPGN, EPHA4, EPHA5, EPHA7, EPHX2, EPN2, EPO, EPOR, EPX, ERAP1, ERBB4, ERBIN, ERCC1, ERCC2, ERCC4, ERLIN1, ERLIN2, ERN1, ERRFI1, ESCO1, ESD, ESR1, ESRP1, ETF1, ETFA, EVI5L, EXOC7, EXOSC10, EXOSC3, EXOSC4, EXOSC5, EXOSC6, EXT1, EXT2, EYA2, EZH1, EZH2, F10, F12, F2, F2R, F2RL1, F2RL3, F7, FA2H, FAAH2, FABP1, FABP2, FABP3, FABP5, FABP9, FADD, FAF1, FAM107A, FAM3A, FAM3C, FAM89B, FANCD2, FANCM, FASLG, FASN, FBH1, FBL, FBLN2, FBN1, FBXL15, FBXL8, FBXO32, FBXO4, FBXO5, FBXO7, FCER1G, FCER2, FCHSD2, FDX1, FECH, FER, FEZ1, FEZF2, FGB, FGD1, FGF1, FGF10, FGF13, FGF18, FGF20, FGF4, FGF8, FGF9, FGFR1, FGFR2, FH, FICD, FJX1, FKBP1A, FKBP1B, FKBP4, FKBP9, FLCN, FLNA, FLOT1, FLT3LG, FLT4, FMR1, FN1, FNBP1L, FOLR1, FOS, FOSB, FOSL1, FOXF1, FOXG1, FOXJ1, FOXN1, FOXN4, FOXO1, FOXP3, FPR2, FRS2, FRY, FRZB, FSCN1, FTH1, FXYD2, FYN, FZD10, FZD9, FZR1, G6PC1, G6PD, GAB2, GABPA, GABRA4, GABRB3, GAD2, GADD45A, GAP43, GAS2, GATA2, GATA3, GATA4, GATA6, GATC, GBA1, GCK, GCKR, GCN1, GDF10, GDF11, GDF2, GDF9, GDI1, GDNF, GHRH, GJA5, GLB1, GLDC, GLG1, GLI2, GLI3, GLMN, GLRA1, GLRB, GLS, GLS2, GLTP, GMNC, GNAI2, GNAS, GNLY, GOT1, GPAM, GPATCH3, GPBAR1, GPC3, GPC4, GPD1, GPER1, GPLD1, GPNMB, GPR17, GPR37, GPR55, GPRC5B, GRB2, GREM1, GRIA2, GRID1, GRIK2, GRIN1, GRIN2A, GRIN3A, GRM4, GRN, GSK3A, GSK3B, GSN, GSTM3, GSTO1, GSTP1, GSTZ1, GSX2, GTF2B, GTF2F2, GTF2H1, GTF2IRD1, GUCA2B, GUCY2F, GUK1, GYS1, H1-8, H2AX, H2BC26, H3C15, H3C6, H3C7, H4C12, H4C14, H4C9, HAAO, HAND2, HAS3, HAVCR2, HBEGF, HBQ1, HBZ, HCAR2, HCK, HCLS1, HCN3, HCRT, HDAC1, HDAC2, HES1, HES3, HES5, HEXB, HEXIM1, HEY1, HEYL, HFE, HGF, HGS, HHIP, HIF1A, HIP1R, HJV, HLA-A, HLA-C, HLA-E, HLA-F, HLA-G, HLCS, HMBOX1, HMGA2, HMGB1, HMGB2, HMGB4, HMGCR, HMOX1, HNF1A, HNF1B, HNF4A, HNRNPC, HNRNPU, HOOK3, HORMAD2, HOXA11, HOXA3, HOXA5, HOXB13, HOXC11, HOXD10, HOXD11, HOXD3, HPS1, HPX, HRC, HRH3, HS6ST1, HSD11B2, HSD17B10, HSFX4, HSP90AA1, HSP90AB1, HSPA1A, HSPA1B, HSPA1L, HSPA2, HSPA5, HSPA9, HSPB1, HSPBP1, HSPD1, HSPH1, HTATIP2, HTR1B, HTR2A, HTR3A, HTR4, HTRA2, HTRA4, HTT, HYAL2, HYAL3, HYOU1, IARS2, IBA57, IBTK, ICAM1, ID2, ID3, IDO1, IDUA, IFI30, IFI35, IFNA1, IFNA2, IFNA5, IFNL3, IFNW1, IFRD1, IFT122, IFT20, IFT56, IFT81, IGF1, IGF2, IGF2BP1, IL10, IL12A, IL12B, IL13RA2, IL15RA, IL17A, IL17F, IL18, IL1A, IL1B, IL1RAP, IL1RAPL1, IL1RN, IL2, IL20, IL20RB, IL23A, IL23R, IL2RA, IL34, IL4, IL4R, IL6, IL6R, IL6ST, ILK, IMPA1, IMPDH2, INHBB, INPP5D, INPP5F, INPP5K, INPPL1, INS, INSM1, INSR, INTS6L, INTU, IPCEF1, IQGAP2, IQGAP3, IRAK1, IRAK3, IREB2, IRS2, IRX1, IRX3, IRX5, ISL1, ISL2, ITCH, ITGA2, ITGA3, ITGAM, ITGAV, ITGB1, ITGB4, ITPKB, JAG1, JAGN1, JAK2, JAK3, JAM3, JMY, JUN, KANK2, KANSL1L, KAT2A, KAT5, KAT6B, KATNB1, KCNA1, KCNE1, KCNE2, KCNJ11, KCNJ12, KCNJ2, KCNK2, KCTD11, KCTD6, KDELR1, KDF1, KDM1A, KDM2B, KDM4D, KDR, KERA, KHK, KIF14, KIF18A, KIF18B, KIF4A, KIF4B, KIF5A, KIF5C, KIR2DL4, KIT, KLF2, KLF4, KLHL24, KLKB1, KLRK1, KMO, KMT2A, KMT2D, KNG1, KPNA6, KRT40, KRT6C, KRT80, LAMTOR5, LARGE2, LARP1, LBX1, LCAT, LCE3A, LCE3B, LCN1, LDLRAD4, LDLRAP1, LEAP2, LEF1, LEP, LGALS14, LGALS3, LGALS9, LGR4, LHX1, LHX6, LHX8, LIAS, LIF, LILRA2, LILRA3, LILRB1, LILRB2, LILRB4, LIMCH1, LIMK1, LIX1L, LMCD1, LMNA, LMOD3, LMTK2, LMTK3, LNPEP, LOC102723475, LONP2, LOXL3, LPAR1, LPCAT2, LPO, LPXN, LRIG3, LRP1, LRP2, LRP4, LRP6, LRRC15, LRRC26, LRRC8C, LRRC8D, LRTOMT, LSM2, LTB4R2, LTBP1, LTF, LTO1, LYN, MACF1, MACROH2A1, MAD2L1BP, MADCAM1, MAGI2, MAK, MAN2A1, MAP2K1, MAP3K2, MAP3K4, MAP3K7, MAP3K8, MAP6D1, MAPK1, MAPK14, MAPK15, MAPK8, MASTL, MATN2, MAVS, MBD2, MBIP, MBL2, MCOLN2, MCUB, MDK, MDM2, ME1, MECP2, MEFV, MEI1, MEIOC, MEN1, MEOX1, MESP2, MET, METTL14, METTL3, METTL6, MFAP4, MGAT4B, MGLL, MGMT, MGP, MICU1, MIF, MITD1, MKKS, MKS1, MLH1, MLST8, MLXIPL, MMAA, MMAB, MMP11, MMP19, MMP8, MMP9, MMS22L, MNAT1, MNDA, MOAP1, MOGAT2, MOS, MPL, MR1, MRAP2, MRGPRX1, MRPL37, MRPL58, MRPS11, MRPS27, MSH4, MSH6, MSN, MSX2, MT-CO3, MT1G, MT1HL1, MT2A, MTBP, MTFR2, MTHFD2L, MTM1, MTNR1B, MTOR, MTPN, MTRR, MUC1, MUC3A, MUCL1, MVK, MYBBP1A, MYD88, MYF6, MYH6, MYL2, MYL3, MYMK, MYO5A, MYOC, MYOD1, MYOF, MYOG, MYOZ2, NADSYN1, NAGLU, NBL1, NBN, NCAPH, NCAPH2, NCKAP1, NCMAP, NCOA4, NCS1, NCSTN, NDC80, NDFIP1, NDN, NDRG4, NDUFA7, NDUFB6, NDUFS1, NECAB2, NECTIN2, NEDD1, NEDD4, NEDD4L, NEDD9, NEK2, NEK7, NF1, NF2, NFATC1, NFE2L2, NFKB1, NFKBIA, NGEF, NGFR, NHERF1, NIBAN2, NIP7, NIPBL, NIPSNAP2, NKAIN2, NKX2-1, NKX2-3, NKX2-5, NKX2-8, NKX6-2, NLE1, NLGN1, NLGN4X, NLRC3, NLRP1, NLRP10, NLRP3, NME2, NME3, NME6, NME9, NMI, NMNAT1, NMU, NOCT, NOD1, NOD2, NODAL, NOP14, NOS1AP, NOTCH1, NPAS2, NPFF, NPHP3, NPHS1, NPM2, NPM3, NPPA, NPPC, NPRL3, NPW, NR0B1, NR1H2, NR1H4, NR4A2, NR4A3, NR5A1, NRARP, NRG1, NRP1, NRXN1, NRXN2, NSD2, NSF, NSFL1C, NSUN3, NSUN5, NT5C1A, NTRK1, NTRK2, NTSR1, NUCLEOLIN, NUDT12, NUDT16, NUDT16L1, NUDT19, NUDT4, NUMA1, NUP133, NUP160, NUP205, NUP35, NUP85, NWD1, ODF2L, OGDH, OLFM1, OPA1, OPN3, OPRL1, OR4C46, OR4K14, OR4L1, OR56A4, ORM1, OSBPL1A, OSBPL9, OSM, OSR1, OSR2, OVOL2, OXSR1, OXT, P2RX2, P2RX4, P2RX7, P2RY12, P4HB, P4HTM, PABIR1, PABPN1, PACSIN2, PAFAH1B1, PAK1, PAK4, PALS1, PAM16, PARD6A, PARN, PARP10, PARVB, PAX5, PAXIP1, PCDHB13, PCK1, PCM1, PCSK5, PCSK9, PDCD5, PDE1A, PDE2A, PDE3A, PDE4B, PDE5A, PDE6C, PDE7B, PDGFRB, PDIA2, PDK2, PDK3, PDK4, PDP1, PDPK1, PDS5A, PDX1, PEBP1, PELI1, PEMT, PER3, PES1, PEX13, PF4, PFN1, PGLYRP2, PGM2L1, PHACTR1, PHB2, PHF2, PHF23, PHLDB1, PHOSPHO1, PI4KA, PIAS2, PIBF1, PIERCE1, PIEZO2, PIGL, PIH1D2, PIK3C2A, PIK3CA, PIK3CD, PIK3IP1, PIK3R2, PIK3R6, PIN1, PIN4, PINK1, PIWIL2, PKD2, PKIB, PKIG, PKN2, PKP1, PKP4, PLA2G10, PLA2G2A, PLA2G2E, PLAUR, PLB1, PLCB1, PLCB2, PLCD1, PLCL2, PLD6, PLEK, PLEKHA2, PLEKHG4B, PLIN5, PLK2, PLK5, PLN, PLP1, PLRG1, PLXNA1, PLXNA4, PLXNB2, PLXNC1, PMPCA, PNKP, PNMT, PNP, PODN, POFUT2, POGLUT1, POLK, POLR1C, POLR2D, POLR2G, POLR2H, POLR3A, POLR3F, POLR3H, POMZP3, POT1, POU1F1, POU2F2, POU4F1, PPARG, PPARGC1A, PPARGC1B, PPIA, PPIAL4G, PPIH, PPM1B, PPM1F, PPP1CB, PPP1R13B, PPP1R13L, PPP1R1C, PPP1R3D, PPP3CA, PPP3CB, PPP3CC, PPP3R1, PPT2, PRCP, PRDX2, PRDX3, PRDX5, PREB, PRICKLE1, PRIMPOL, PRKAR2A, PRKAR2B, PRKCA, PRKCD, PRKCE, PRKCQ, PRKCZ, PRKD1, PRKN, PRLR, PRM1, PRMT5, PRODH, PROX1, PROX2, PRPF19, PRSS37, PRTFDC1, PRXL2B, PRXL2C, PSEN1, PSENEN, PSIP1, PSMA1, PSMA2, PSMA7, PSMB11, PSMB2, PSMB5, PSMD10, PSMD14, PSME3, PSMG2, PTAFR, PTBP3, PTCH1, PTEN, PTF1A, PTGR1, PTGS2, PTH, PTK2B, PTN, PTPN11, PTPN2, PTPN22, PTPN23, PTPN3, PTPN6, PTPRC, PTPRD, PTPRS, PTPRT, PTTG2, PTX3, PUDP, PUS10, PXYLP1, PYCARD, PYGO2, RAB10, RAB11B, RAB11FIP2, RAB11FIP5, RAB27A, RAB39A, RAB3A, RAB3B, RAB41, RAB5A, RAB7A, RAB7B, RAB8A, RAB8B, RAC1, RACK1, RAD51D, RADX, RAE1, RALBP1, RAMAC, RAMP1, RAN, RANBP2, RANGRF, RAP2B, RAPGEF1, RAPGEF3, RAPGEF4, RAPSN, RARA, RASAL1, RBBP4, RBCK1, RBFOX2, RBM15, RBM15B, RBM22, RBM3, RBM7, RBMY1J, RBPJ, RCC2, RDH10, RECK, REG3A, REG3G, RELA, REST, RET, RFC2, RFC3, RFC5, RFFL, RFLNB, RFPL1, RFTN2, RGS19, RGS2, RGS4, RGS9BP, RHEB, RHOH, RICTOR, RIF1, RIGI, RIMS1, RIMS4, RING1, RIOK3, RIPK2, RMI2, RMP64, RNASE8, RNF125, RNF168, RNF207, RNF212, RNF31, RNF4, RNF41, RNF5, ROBO2, ROCK1, ROCK2, RORA, RP1, RPA1, RPA2, RPA3, RPE65, RPF2, RPGRIP1L, RPL13, RPL38, RPL39, RPS19, RPS3, RPS6KA4, RPS7, RRH, RRM2B, RSAD2, RSPO1, RTKN, RUFY3, RUFY4, RUVBL2, RWDD1, RXFP2, RYBP, S100A7, S1PR3, SALL1, SAMHD1, SAP18, SARM1, SASH3, SBNO2, SCAMP5, SCARA3, SCG2, SCN10A, SCN11A, SCN3B, SCRIB, SCYL2, SDHD, SEC11A, SEC23A, SEC31A, SEC61A1, SEMA3A, SEMA3C, SEMA3E, SEMA3G, SEMA4A, SEMA4B, SEMA4D, SEMA4F, SEMA6B, SEMA6C, SEMA7A, SERINC3, SERP1, SERPINA1, SERPINA3, SERPINE1, SETD2, SETX, SEZ6, SF3B1, SF3B4, SFRP1, SFRP2, SFSWAP, SGK1, SH2D1A, SH3GL2, SH3RF1, SH3RF2, SHANK1, SHANK2, SHH, SHLD1, SHLD2, SHLD3, SHPRH, SIDT2, SIK1, SIK2, SIN3A, SIN3B, SIRPA, SIRT1, SIRT2, SIRT4, SIRT5, SIX1, SIX4, SKI, SKP1, SLA2, SLAMF6, SLC12A7, SLC16A1, SLC16A12, SLC17A3, SLC1A7, SLC22A13, SLC22A7, SLC24A2, SLC25A10, SLC25A19, SLC25A25, SLC25A29, SLC25A30, SLC25A33, SLC25A42, SLC25A5, SLC25A6, SLC26A6, SLC27A2, SLC30A5, SLC30A9, SLC34A1, SLC35A3, SLC35F6, SLC36A3, SLC39A1, SLC39A10, SLC3A2, SLC44A2, SLC5A5, SLC66A1, SLC7A13, SLC9A6, SLC9A9, SLCO2B1, SLIT2, SLIT3, SLMAP, SLX1B, SMAD1, SMAD2, SMAD3, SMAD4, SMAD6, SMAD7, SMARCB1, SMC3, SMG6, SMG8, SMO, SMR3A, SMURF2, SNAI2, SNCA, SNCB, SNCG, SNF8, SNRNP70, SNW1, SNX16, SNX25, SOCS1, SOCS7, SOD2, SOHLH2, SORBS1, SOSTDC1, SOX10, SOX11, SOX18, SOX9, SPAAR, SPAG5, SPCS3, SPDL1, SPDYA, SPEG, SPEM3, SPG11, SPI1, SPICE1, SPIDR, SPIRE2, SPN, SPP1, SPPL3, SPRED1, SPRY1, SPRY2, SPRY3, SPTB, SPTBN4, SPTLC1, SPX, SRC, SREBF1, SRF, SRFBP1, SRGAP2C, SRI, SRSF6, ST3GAL2, ST6GALNAC2, STAC2, STAG1, STAMBP, STAP1, STARD10, STARD4, STAT3, STAT5B, STAT6, STATH, STC1, STIL, STK26, STK4, STMN1, STMN2, STOM, STOML2, STOX1, STRA6, STRC, STUB1, STX12, STX18, STXBP4, SUFU, SULF1, SUN1, SUPT20HL2, SVIP, SWAP70, SWSAP1, SYK, SYNJ2, SYNPO, SYT11, SYT2, SYT6, SYT9, SYTL4, SYVN1, TAB2, TAC1, TACC2, TACR2, TAF1, TAF1C, TAF1D, TAF1L, TAOK1, TAOK2, TAS2R13, TAS2R9, TBC1D20, TBC1D3D, TBC1D9, TBX1, TBX2, TBX21, TBXA2R, TBXAS1, TCAF2, TCAP, TCEA2, TCF21, TCF7L2, TCIRG1, TCL1A, TCP1, TDRKH, TEAD2, TEC, TEKT2, TENM1, TENT4B, TERF1, TERF2, TET1, TEX11, TEX12, TEX14, TFAP2B, TFRC, TGFB1, TGFB3, TGFBR2, TGFBR3, TH, THBS1, THEM4, THOC1, THRB, TIAL1, TIAM1, TICAM1, TIGAR, TIMM10, TIPIN, TIRAP, TJP2, TKTL1, TLK2, TLR6, TLR8, TMED4, TMEM100, TMEM102, TMEM108, TMEM115, TMEM37, TMEM50A, TMEM59, TMIGD2, TMOD2, TMOD3, TMTC1, TMTC3, TMX3, TNF, TNFAIP3, TNFRSF11A, TNFRSF13B, TNFRSF13C, TNFRSF1B, TNFRSF21, TNFRSF4, TNFSF14, TNNI3, TNR, TNS3, TOB1, TOP2A, TOPORS, TOR1A, TP53, TP63, TPM1, TPR, TRADD, TRAF6, TRAM1, TRARG1, TRDN, TREM2, TREX1, TRIB1, TRIB2, TRIM22, TRIM27, TRIM32, TRIM37, TRIM40, TRIM54, TRIM6, TRIM71, TRIM9, TRIOBP, TRIP11, TRMT44, TRPA1, TRPC3, TRPM4, TSC2, TSEN54, TSHB, TSPAN12, TTC8, TUBB, TUBGCP4, TULP3, TUT1, TWF1, TWF2, TWIST1, TXNIP, TYRO3, TYROBP, TYSND1, UBA52, UBE2C, UBE2V1, UBE4B, UBLCP1, UBQLN1, UBR3, UBR5, UCHL1, UCHL5, UCKL1, UCN, UCP2, UFD1, UGDH, UNC5B, UNCX, UPK1A, UPP1, UQCC3, USP13, USP17L2, USP22, USP33, USP44, USP9X, USPL1, UTS2, VAMP7, VAV1, VAV3, VDR, VEGFA, VEGFC, VPS26B, VPS36, VPS37B, VPS37D, VPS4A, VPS4B, VPS52, VSIG1, VTI1B, VTN, WARS2, WASF1, WASF2, WASF3, WASHC2C, WDR1, WDR18, WDR19, WEE2, WFDC3, WNK1, WNK4, WNT10B, WNT11, WNT2, WNT2B, WNT3, WNT3A, WNT4, WNT5A, WRN, WT1, WWP2, XBP1, XCL1, XKR6, XPO4, XPO7, XRCC3, XRCC5, XRCC6, XRN2, YKT6, YWHAE, YWHAH, YWHAQ, YWHAZ, YY1, ZBTB20, ZBTB46, ZC3H11D, ZC3H12A, ZC3H13, ZDHHC19, ZFP36, ZFP36L1, ZFPM1, ZMPSTE24, ZMYND10, ZNF219, ZNF256, ZNF335, ZNF365, ZNF385A, ZNF423, ZNF513, ZNF536, ZNF675, ZNF689, ZPR1, ZRANB3, ZSWIM4, ZWINT
Column: bt-30-1-98-supple2.xlsx-GO_BP-NUCKS1

Paper: PMC8724844 (part 17 of 138)
